Paper: PMC4074068
Gene lists read by software from the paper's tables and supplementary files (Rummagene). Names were converted to human gene symbols, whatever the organism studied; row order is not kept.

Column: pone.0100692.s002.xlsx-Sheet1-Gene_names
Caption: and 445 SUMO2/3 modified proteins in screens I and II, respectively (Figure 2E and **File S1**)  List of all SUMO2 targets identified in this study. Related to Figure 2 and 3 . The excel-file contains all the proteins that have been classified as SUMO2/3 targets in screen I and screen II.(XLSX)  Click here for additional data file
Genes (424): ZNF441, SMARCA5, CENPB, ZNF644, FAF1, EIF4ENIF1, RPS16, NFATC2IP, KIF22, EXOSC10, NRIP1, ZNF134, AHNAK2, POLD3, NFATC2, FSTL4, SMARCAD1, HMG20B, TSNAX, MYBL2, DHFR, SUPT7L, IGF2BP3, CDCA2, MEF2D, PHIP, MCM7, SAP130, RPS25, CBX1, PHF23, ZBTB20, TFCP2, TCERG1, KHDRBS1, USP39, SUMO2, MDC1, ATRX, HNRNPA2B1, FMR1, FOXM1, PPARG, PABPC4, SERBP1, PLK2, SUPT3H, KCTD1, RBM6, MBIP, LCOR, ZZZ3, PRDM2, SUZ12, DAXX, CAMSAP2, ZNF84, ANAPC4, RPL38, POLR3D, NPM1, U2SURP, SAFB2, HNRNPA3, ZMYND11, PBRM1, ZNF106, RBBP8, ZKSCAN4, ATP6V1A, ZNF182, EPC2, ZNF451, PUF60, EXOSC9, ZNF263, ANXA1, JUP, PHF12, NUMA1, ZBTB21, KDM4A, ZHX1, ZBTB1, INTS3, ZBTB2, SUMO1, DCLRE1A, MBD1, STIP1, TRIM28, SKIL, ZFP62, MAFG, ZNF148, C14orf93, ZMYM4, ZNF174, TOP2B, ZBTB33, NFRKB, HNRNPM, PCF11, ARID4B, RUVBL1, NPM3, TDP2, ZNF462, CA2, IRF2BPL, DMAP1, BRD8, RALY, ITPRID2, RUVBL2, NAB1, ZNF282, FEN1, SSRP1, BCLAF1, ZBTB44, MSL2, AFG2A, KCTD15, HSPA8, ZBTB25, NOP58, ZNF579, HNRNPA0, NOP2, PCBP2, GLI2, SUMO3, FXR2, NQO1, GTF3C4, SPINDOC, UTP11, G3BP1, ZNF445, UBA2, RPS9, ZBTB4, ZNF165, ACIN1, SCML2, CDC73, ZNF639, ZNF691, GTF3C1, ZNF24, SMARCE1, ATF7, SAFB, RBM14, MSL1, CENPC, HNRNPH3, TAF5, SET, HNRNPUL1, TRIM24, ZKSCAN5, STAM, CMSS1, TPM3, HSPB1, NFIL3, THAP11, ZBTB17, ETV6, RCOR1, PRDM11, NUCLEOLIN, ILF2, ZNF195, JUN, POLR1G, TP53BP1, FLYWCH1, ZNF592, ZNF444, ZNHIT6, SLX4, ZEB2, MGA, MBTD1, YEATS2, ZBTB43, CAVIN1, ZNF16, MCM3, SATB2, RSL1D1, NHP2, NAB2, ZMYND8, BRMS1L, HNRNPK, IL18, IRF2, PSMD12, CDAN1, ZNF827, KDM1A, RRP15, ZC3H14, INTS4, IFI16, HMBOX1, GTF2IRD1, EME1, AHRR, RSF1, BEND3, ZNF280C, FOXC1, ZNF35, RPS8, DKC1, VIM, KLF12, PHF14, FOXP1, KRT18, IGF2BP1, MITF, RPLP2, TRA2A, CUX1, CSDE1, TSHZ2, ZBTB5, ARID4A, H4C1, BNC2, CEBPB, RPL14, PSMD3, PIAS2, ILF3, TRRAP, RPL11, MAD1L1, MAFK, BACH2, FUBP3, SART1, LLPH, POLR3E, CREB3L2, PHF10, ANXA5, GATAD2B, NACC1, PIAS1, FOXP4, RPS3, WIZ, PSMD11, AHNAK, RBM25, RANGAP1, CHD9, MSANTD4, KDM2B, TFAP2A, FXR1, SARNP, HNRNPUL2, DDX23, SNIP1, ZNF189, BAZ1A, ITPR1, FOSL2, MACROH2A1, ARHGDIA, JUND, ZKSCAN8, ESRRA, UTP14A, HCFC1, ZNF646, BCAS3, NSD3, ZC3H11A, ZKSCAN1, ZBTB10, PHF20, ZNF852, NIFK, MSANTD2, SYMPK, ZNF717, BHLHE40, PHGDH, BCORL1, SNRPD3, JUNB, TARDBP, ERF, TCF7L2, DDX5, MIS18BP1, ZNF687, CEBPD, CHD4, ZNF800, UBE2K, MORC3, MZF1, CBX3, ZNF205, RREB1, PRDX1, DPF2, SP100, RPL13, UBP1, ETF1, MED7, DNTTIP2, SMCHD1, HMCES, XRCC6, RAD54L2, UBE2I, LMNB1, PML, CFL1, ZEB1, CTNND1, HDAC2, MORC2, IRF2BP1, TOP2A, ZNF638, PIAS4, CCT8, ZNF780A, ZBTB9, ZBTB38, TRA2B, SAP30, NCAPG, TRIP13, RBM15, HSPA5, TCF20, FNBP4, HSF1, BCOR, PFDN6, RPL21, POLR3F, MYPN, HDAC1, RLF, PPIA, IRF2BP2, L3MBTL2, PFN1, ZMYM2, KIF13B, RFC1, GATAD2A, RPL27, TFAP2C, THOC1, NEFM, MATR3, LGALS7, TRPS1, CTCF, IK, ZSCAN25, HNRNPR, RAN, TDG, ZNF532, GTF2I, HNRNPH1, GTF3A, SETX, CCAR1, SUDS3, DDX21, SYNM, SP1, PIAS3, SRBD1, RPS23, BAZ2A, PCBP1, MECOM, XPC, SALL4, ZFP3, KRR1, NFAT5, BPTF, INA, MKI67, NUDT4, ZBTB6, ZMYM3, INO80, ZNF502, ZNF202, ZNF326, TRIM33, KIF4A, BRIX1, FOXK2, ANP32E, KLF5, CHD3, MAFF, RPL7, ZNF496, ADAR, GLYR1, CDK1
